Paper: PMC6656767
Gene lists read by software from the paper's tables and supplementary files (Rummagene). Names were converted to human gene symbols, whatever the organism studied; row order is not kept.

Column: 41598_2019_47189_MOESM1_ESM.xlsx-UP-Unnamed_11
Caption: determine differential expression of circRNAs within the dug sensitive (control) and resistant clones (clone **1**)  Dataset 1
Genes (232): AAAS, ABCC1, ABHD12, ACSS1, AFF3, AGPAT3, AHI1, AKAP10, ANAPC7, ANO5, ANOS1, ARID1A, ASB3, ASH1L, ATRIP, ATXN10, BAGE4, BAX, BCL11B, BCL7A, BICRAL, BNIP3L, CACTIN, CARM1, CARMIL1, CCDC134, CCND2, CCZ1, CD44, CDC42BPA, CDK14, CDK19, CDK7, CFAP251, CHMP4A, CHP1, CLIP2, CLMP, CLSTN3, CNIH2, CNPY3, CNTLN, CNTROB, COG6, CRACD, CREB1, CRIM1, CSE1L, CSRNP2, CWF19L2, CYFIP1, DENND2B, DGCR8, DHTKD1, DLG1, DNA2, DOT1L, DTL, DYM, ECE1, EFR3A, EIF4E3, EXOC6B, FANCA, FAT1, FBXL18, FBXO7, FGFR1, FKBP5, FLOT2, FOXK2, FRAS1, FTO, GFM2, GNL3, GRIN2D, GSTP1, GTF2I, GXYLT1, H2BC12, HEATR5A, HOMER2, IFT122, IGF2BP2, IL1RN, INSR, IP6K2, ITGB4, KAT6A, KAT6B, KCMF1, KCNH8, KCTD8, KIF2A, KMT2C, KRT1, LMBR1, LMF1, LPP, LRRC8A, MAPK1, MBNL1, MCCC2, MEF2D, MINDY4, MPP3, MTHFD2L, MTOR, MTSS1, MYB, NAB1, NAGPA, NBAS, NEK4, NFATC1, NFATC3, NUP153, NUSAP1, OGA, PAK1, PAPSS1, PCDHA13, PDE3A, PDE4D, PDHX, PGAP3, PHACTR4, PICALM, PLCL2, PLPP1, PLPP4, PLXNA2, POLA2, PPP1R12A, PPP1R13L, PPP2R5E, PRP4K, PTPRA, PTPRM, PUM1, QTRT2, RAB3IP, RAD54L2, RAN, RBM33, REPS1, RGL3, RGS12, RHOT1, RIMS2, RNF10, RNF111, RNF121, RPL18A, RPL36, RPL37A, RPL39, RPS21, RPS6KB1, RPS8, RPTOR, RRBP1, RSL1D1, SAMD4A, SCLT1, SDAD1, SELL, SEMA6A, SETBP1, SETD3, SETX, SFMBT2, SHPRH, SIM1, SIPA1L1, SLC39A8, SLC66A2, SLC7A6, SLC9A1, SLCO5A1, SMARCC1, SMARCC2, SNRPN, SOX13, SP140L, SPATA13, SPECC1, SS18, ST6GAL2, STAC, STAU2, STMN3, STT3B, STXBP5, SYMPK, TBC1D14, TBCD, TCF25, TLE4, TMED8, TMEM225B, TNRC6C, TP63, TPGS2, TPRN, TPTE, TRAK2, TRIM2, TROAP, TRPC1, TTC28, TUBGCP3, UBAC2, UBAP2, UNC13B, UNG, USP25, VPS35L, VPS72, WDPCP, WDR1, WDR37, XXYLT1, ZCCHC14, ZDHHC21, ZDHHC4, ZMYM4, ZNF10, ZNF169, ZNF394, ZNF470, ZNF581

Column: 41598_2019_47189_MOESM1_ESM.xlsx-DOWN-Unnamed_11
Caption: determine differential expression of circRNAs within the dug sensitive (control) and resistant clones (clone **1**)  Dataset 1
Genes (374): AARS1, ABCC1, ABCC10, ABHD2, ACAD10, ACIN1, ACTN4, ACTR2, ACVR1B, AFF3, AGO2, AHCY, AK2, AKAP17A, AKNAD1, ANK3, ANXA6, APEX1, APP, ARF3, ARFGEF3, ARHGAP10, ARHGEF12, ARL6IP4, ARPIN, ARSG, ASAP1, ASPH, ATF7IP, ATIC, ATP13A1, ATXN1, ATXN7, AZIN1, BAGE4, BARD1, BCL2L2-PABPN1, BICD2, CAPRIN1, CBFA2T2, CBS, CCDC47, CCNI, CCT3, CD99L2, CDCA5, CDK4, CDK8, CDYL2, CECR2, CEP128, CIRBP, CLK3, CMTM7, CNN2, CNOT6L, CNP, COPG1, CPNE8, CPSF6, CPT1A, CRKL, CSF2RB, CSNK1E, CTBP1, CTBP2, CWC27, DAZAP1, DCAF8, DCTD, DDIT4, DDX17, DDX42, DENND1B, DGCR2, DHCR24, DMAC2, DNAJC11, DOCK1, DTNA, DUSP22, DYNC1LI2, E2F2, ECHDC3, EEF1A1, EEF2, EIF2S3, EIF3B, EIF3I, EIF4A2, EIF4B, ENO1, EPB41, EPB41L5, ERBB2, ERGIC1, ESRP1, ETFA, EWSR1, EXTL3, FADS1, FADS2, FARP2, FARSA, FBL, FBXL17, FBXO25, FBXW4, FGGY, FHIP1A, FKBP8, FLI1, FLNA, FLNB, FNDC3B, FOCAD, G3BP1, GALNT2, GANAB, GLG1, GLT1D1, GNB1, GNG5, GOLGA3, GOLM1, GPT2, GRAMD1B, GRB10, GRHL2, GRHPR, GSE1, GTF2IRD2, HDAC5, HIPK2, HMGCS1, HNRNPA2B1, HNRNPC, HNRNPH1, HNRNPH3, HNRNPM, HSPA4, ICAM1, IDH3B, INCENP, ITPK1, JCAD, JUN, KANK2, KCTD5, KDM4B, KDM6A, KIAA0319L, KLHDC4, KLHL25, KNOP1, KRABD5, KRT5, LAMA3, LIN52, LONP1, LPAR3, LRBA, LRIG1, LRP5, LSM14A, LYST, MAN1A2, MAN1B1, MAPKAP1, MAPKAPK3, MCTP2, ME1, MIB1, MID2, MIMS2, MLLT1, MLLT3, MLLT6, MMP16, MOCOS, MORC2, MTA1, MTCL1, MTDH, MYCBP2, MYH9, MYO9B, N4BP2L2, NAIP, NAP1L4, NEK6, NEK9, NES, NFATC3, NFIC, NIBAN2, NPHP4, NPRL3, NQO2, NRIP1, NUDC, NUP188, P4HB, PABPC1L, PABPN1, PARN, PAX3, PCCA, PCSK5, PDAP1, PDCD11, PDIA5, PDIA6, PDK1, PDXK, PEX26, PFKP, PGD, PHKB, PIK3C2B, PIK3CD, PIP5K1A, PITPNA, PKD1, PLEC, PLEKHA2, PLXDC2, POLR2E, POLR3H, PPA1, PPP6R2, PRKACB, PRKAR1B, PRKCE, PRKCSH, PRKCZ, PRKD1, PRKDC, PSAP, PSMD13, PTPA, PTPRS, PUM1, PWP2, QSOX1, RAB6A, RACK1, RAD23B, RANBP9, RANGAP1, RASSF3, RBM23, RBM26, RBM39, RCN1, RCSD1, RERE, REXO4, RNPS1, ROBO2, RPL13A, RPL17, RPL37A, RPL8, RPLP0, RPS11, RPS3, RPS6, RPS6KA1, RPS6KA2, RPS9, RREB1, RSRC1, RXRA, SAFB, SAMD8, SANBR, SCNN1A, SDC4, SEC13, SEL1L3, SEPHS1, SERINC5, SETBP1, SHROOM2, SLC22A3, SLC25A25, SLC31A1, SLC35F2, SLC3A2, SLC43A1, SLC45A4, SLC9D1, SLTM, SMARCA5, SMG5, SMN1, SND1, SNX1, SNX9, SPATS2, SPECC1L, SQSTM1, SREBF2, SRSF5, ST13, STK11, STK16, STK40, STRBP, STX1A, SUSD1, SYNCRIP, TANC1, TBCEL, TCOF1, TDRD3, THEMIS2, TIMMDC1, TKT, TMED2, TMEM135, TMF1, TNK2, TNPO2, TOM1L2, TPM4, TPT1, TRA2B, TRIM25, TRIP12, TSLIG3A, TTC39C, TULP4, TXN2, UBAP2, UBE2K, UBP1, UBQLN1, UBR5, UCHL1, UMAD1, USP22, USP48, UTRN, UXS1, VCP, VPS18, VPS33A, VPS35L, VTI1B, WDR37, WDR59, WNK1, WWC2, XPO6, XPO7, YARS1, YEATS2, YPEL2, YWHAG, ZBTB16, ZFAND3, ZFR, ZMIZ1, ZNF292, ZNF341, ZNF423, ZNF532, ZNF577, ZNF730, ZNF783, ZNF827, ZNF875

Column: 41598_2019_47189_MOESM3_ESM.xlsx-DOWN-Unnamed_13
Caption: 0.05, vs. control. Data is shown as a scatterplot and associated heatmap in Fig. **3**  Dataset 3
Genes (122): AARS1, ACIN1, ACTR2, ACVR1B, AFF3, AKNAD1, APP, ARHGEF12, ATP13A1, AZIN1, BAGE4, BCL2L2-PABPN1, BICD2, CBFA2T2, CCDC47, CDK4, CDK8, CDYL2, CEP128, CIRBP, CNN2, CPNE8, CPSF6, CSF2RB, CTBP2, CWC27, DDIT4, DDX17, DENND1B, DNAJC11, DOCK1, DUSP22, EEF1A1, EIF4A2, EIF4B, EWSR1, EXTL3, FADS2, FGGY, FHIP1A, FNDC3B, GLT1D1, GNB1, GPT2, HMGCS1, HNRNPA2B1, HNRNPM, KNOP1, KRABD5, LAMA3, LPAR3, LRBA, MAN1A2, ME1, MIB1, MLLT3, MMP16, MTDH, MYCBP2, MYH9, NAP1L4, PABPN1, PCCA, PDAP1, PIP5K1A, PITPNA, PKD1, PLEKHA2, PPP6R2, PRKACB, PRKCE, PRKCSH, PUM1, RAB6A, RAD23B, RANBP9, RBM39, RCN1, RERE, RPS3, RSRC1, SAMD8, SDC4, SHROOM2, SLC22A3, SLC3A2, SLC9D1, SMARCA5, SND1, SNX1, SPECC1L, SQSTM1, SREBF2, SRSF5, STK16, STK40, STX1A, SUSD1, TBCEL, TDRD3, TIMMDC1, TMED2, TMEM135, TPM4, TPT1, TRIP12, TSLIG3A, TULP4, UBAP2, UBP1, UBQLN1, USP48, VPS18, VTI1B, WDR37, YARS1, ZBTB16, ZFAND3, ZNF292, ZNF730, ZNF827, ZNF875

Column: 41598_2019_47189_MOESM3_ESM.xlsx-Sheet2-Unnamed_13
Caption: 0.05, vs. control. Data is shown as a scatterplot and associated heatmap in Fig. **3**  Dataset 3
Genes (55): ABCC1, ABHD12, AKAP10, CD44, CDK14, CHP1, CLSTN3, CNTROB, CRACD, CREB1, CYFIP1, DNA2, DYM, EIF4E3, FAT1, FBXO7, FGFR1, GSTP1, HOMER2, IGF2BP2, IL1RN, ITGB4, KAT6A, KAT6B, KCNH8, KRT1, MTOR, NFATC1, PLXNA2, PPP1R12A, PPP2R5E, PTPRM, RAD54L2, RGL3, RNF10, RNF111, RPL37A, RRBP1, RSL1D1, SDAD1, SELL, SEMA6A, SETBP1, SIM1, SIPA1L1, SPECC1, SS18, TBC1D14, USP25, VPS35L, VPS72, WDR1, WDR37, ZCCHC14, ZNF10

Column: 41598_2019_47189_MOESM2_ESM.xlsx-UP-Unnamed_13
Caption: In clone 1, we identified **2**  Dataset 2
Genes (193): AAAS, ABCC1, ACSS1, AFF3, AGPAT3, AHI1, ANAPC7, ANO5, ANOS1, ARID1A, ASB3, ASH1L, ATRIP, ATXN10, BAGE4, BAX, BCL11B, BCL7A, BICRAL, BNIP3L, CACTIN, CARM1, CARMIL1, CCDC134, CCND2, CCZ1, CDC42BPA, CDK19, CDK7, CFAP251, CHMP4A, CLIP2, CLMP, CLSTN3, CNIH2, CNPY3, CNTLN, COG6, CRACD, CRIM1, CSE1L, CSRNP2, CWF19L2, CYFIP1, DENND2B, DGCR8, DHTKD1, DLG1, DNA2, DOT1L, DTL, DYM, ECE1, EFR3A, EIF4E3, EXOC6B, FANCA, FBXL18, FBXO7, FKBP5, FLOT2, FOXK2, FRAS1, FTO, GFM2, GNL3, GRIN2D, GTF2I, GXYLT1, H2BC12, HEATR5A, IFT122, INSR, IP6K2, KAT6A, KCMF1, KCTD8, KIF2A, KMT2C, KRT1, LMBR1, LMF1, LPP, LRRC8A, MAPK1, MBNL1, MCCC2, MEF2D, MINDY4, MPP3, MTHFD2L, MTSS1, MYB, NAB1, NAGPA, NBAS, NEK4, NFATC3, NUP153, NUSAP1, OGA, PAK1, PAPSS1, PCDHA13, PDE3A, PDE4D, PDHX, PGAP3, PHACTR4, PICALM, PLCL2, PLPP1, PLPP4, PLXNA2, POLA2, PPP1R13L, PRP4K, PTPRA, PUM1, QTRT2, RAB3IP, RAN, RBM33, REPS1, RGS12, RHOT1, RIMS2, RNF10, RNF111, RNF121, RPL18A, RPL36, RPL39, RPS21, RPS6KB1, RPS8, RPTOR, RSL1D1, SAMD4A, SCLT1, SDAD1, SETD3, SETX, SFMBT2, SHPRH, SLC39A8, SLC66A2, SLC7A6, SLC9A1, SLCO5A1, SMARCC1, SMARCC2, SNRPN, SOX13, SP140L, SPATA13, ST6GAL2, STAC, STAU2, STMN3, STT3B, STXBP5, SYMPK, TBCD, TCF25, TLE4, TMED8, TMEM225B, TNRC6C, TP63, TPGS2, TPRN, TPTE, TRAK2, TRIM2, TROAP, TRPC1, TTC28, TUBGCP3, UBAC2, UBAP2, UNC13B, UNG, VPS72, WDPCP, XXYLT1, ZDHHC21, ZDHHC4, ZMYM4, ZNF169, ZNF394, ZNF470, ZNF581

Column: 41598_2019_47189_MOESM2_ESM.xlsx-DOWN-Unnamed_13
Caption: In clone 1, we identified **2**  Dataset 2
Genes (317): AARS1, ABCC1, ABCC10, ABHD2, ACAD10, ACTN4, AGO2, AHCY, AK2, AKAP17A, AKNAD1, ANK3, ANXA6, APEX1, APP, ARF3, ARFGEF3, ARHGAP10, ARL6IP4, ARPIN, ARSG, ASAP1, ASPH, ATF7IP, ATIC, ATP13A1, ATXN1, ATXN7, BARD1, BCL2L2-PABPN1, BICD2, CAPRIN1, CBFA2T2, CBS, CCNI, CCT3, CD99L2, CDCA5, CDK8, CECR2, CIRBP, CLK3, CMTM7, CNOT6L, CNP, COPG1, CPT1A, CRKL, CSNK1E, CTBP1, CTBP2, DAZAP1, DCAF8, DCTD, DDIT4, DDX42, DENND1B, DGCR2, DHCR24, DMAC2, DNAJC11, DTNA, DYNC1LI2, E2F2, ECHDC3, EEF1A1, EEF2, EIF2S3, EIF3B, EIF3I, EIF4A2, EIF4B, ENO1, EPB41, EPB41L5, ERBB2, ERGIC1, ESRP1, ETFA, EWSR1, FADS1, FADS2, FARP2, FARSA, FBL, FBXL17, FBXO25, FBXW4, FGGY, FKBP8, FLI1, FLNA, FLNB, FNDC3B, FOCAD, G3BP1, GALNT2, GANAB, GLG1, GLT1D1, GNB1, GNG5, GOLGA3, GOLM1, GPT2, GRAMD1B, GRB10, GRHL2, GRHPR, GSE1, GTF2IRD2, HDAC5, HIPK2, HNRNPC, HNRNPH1, HNRNPH3, HSPA4, ICAM1, IDH3B, INCENP, ITPK1, JCAD, JUN, KANK2, KCTD5, KDM4B, KDM6A, KIAA0319L, KLHDC4, KLHL25, KRABD5, KRT5, LAMA3, LIN52, LONP1, LPAR3, LRBA, LRIG1, LRP5, LSM14A, LYST, MAN1B1, MAPKAP1, MAPKAPK3, MCTP2, ME1, MID2, MIMS2, MLLT1, MLLT3, MLLT6, MMP16, MOCOS, MORC2, MTA1, MTCL1, MTDH, MYCBP2, MYH9, MYO9B, N4BP2L2, NAIP, NEK6, NEK9, NES, NFATC3, NFIC, NIBAN2, NPHP4, NPRL3, NQO2, NRIP1, NUDC, NUP188, P4HB, PABPC1L, PARN, PAX3, PCSK5, PDCD11, PDIA5, PDIA6, PDK1, PDXK, PEX26, PFKP, PGD, PHKB, PIK3C2B, PIK3CD, PITPNA, PLEC, PLEKHA2, PLXDC2, POLR2E, POLR3H, PPA1, PPP6R2, PRKACB, PRKAR1B, PRKCSH, PRKCZ, PRKD1, PRKDC, PSAP, PSMD13, PTPA, PTPRS, PUM1, PWP2, QSOX1, RAB6A, RACK1, RAD23B, RANGAP1, RASSF3, RBM23, RBM26, RBM39, RCN1, RCSD1, RERE, REXO4, RNPS1, ROBO2, RPL13A, RPL17, RPL37A, RPL8, RPLP0, RPS11, RPS3, RPS6, RPS6KA1, RPS6KA2, RPS9, RREB1, RXRA, SAFB, SAMD8, SANBR, SCNN1A, SDC4, SEC13, SEL1L3, SEPHS1, SERINC5, SETBP1, SLC22A3, SLC25A25, SLC31A1, SLC35F2, SLC3A2, SLC43A1, SLC45A4, SLC9D1, SLTM, SMARCA5, SMG5, SMN1, SND1, SNX9, SPATS2, SPECC1L, SQSTM1, SREBF2, ST13, STK11, STRBP, STX1A, SYNCRIP, TANC1, TCOF1, THEMIS2, TIMMDC1, TKT, TMEM135, TMF1, TNK2, TNPO2, TOM1L2, TPM4, TRA2B, TRIM25, TTC39C, TULP4, TXN2, UBE2K, UBP1, UBR5, UCHL1, UMAD1, USP22, UTRN, UXS1, VCP, VPS33A, VPS35L, WDR59, WNK1, WWC2, XPO6, XPO7, YARS1, YEATS2, YPEL2, YWHAG, ZFAND3, ZFR, ZMIZ1, ZNF341, ZNF423, ZNF532, ZNF577, ZNF783, ZNF827, ZNF875
